Source: Rummagene, which extracts columns of genes from supplementary tables. Genes are given as human symbols even where the study used another organism, and not in the table's order.

Genes (70): IL27RA GZMA IL10RA ENTPD1 IL23R IL10 IFNGR2 HIF1A IKZF3 CCL4 SMAD4 IL21 FAS FOXO1 TBX21 CCR1 KLF3 L1CAM PLAC8 CCL5 SOCS3 MAF CREBZF BATF3 IRF7 CEBPB IRF8 IL2RB TIGIT RUNX1 TGFB1 IL12RB2 SGK1 ID2 IRF9 CXCR6 KLF7 SMAD2 PRF1 TNFSF9 BATF STAT6 ETS1 STAT3 NOTCH2 STAT1 NFIL3 SMAD3 RORA CD226 GATA3 NFE2L2 IRF5 STAT4 CASP6 CCR5 CMTM6 IL4R CXCR5 IRAG2 TGFBR1 CXCR3 SMAD7 RUNX2 STAT2 JUN IL12RB1 ICOS CTLA4 CCR2
Column: ppat.1005490.s007.xlsx-formatted-Unnamed_0
Caption: transcriptional signatures associated with TIM3 or PD1-expressing CD4+ and CD8+ T cells (Fig 4a, **S1 Table**)  Data from Nanostring.(1) Tim3–PD1+; (2) Tim3+PD1+; (3) Tim3+PD1–; and (4) Tim3–PD1– cells sorted from CD4+ or CD8+ T cells obtained from the lungs of chronically M. tuberculosis infected mice were analyzed by Nanostring using a 121 gene codeset. Normalized data from two independent experiments are shown.(XLSX)  Click here for additional data file

Paper: PMC4788425
